Paper: PMC10169636
Gene lists read by software from the paper's tables and supplementary files (Rummagene). Names were converted to human gene symbols, whatever the organism studied; row order is not kept.

Column: 41375_2023_Article_1877.nxml--direct_TPG
Caption: were fused out-of-frame to the 5’-end of the KMT2A gene (Table 1, #80–94, Table **2B**)  Overview about the MLL recombinome 2023EPS15MLLT11ENAHACTN2ASXL2AFF3ABI2SEPTIN2GIGYF2NCKIPSDDCP1ACIP2AGMPSLPPPDS5AFRYLUSO1SEPTIN11AFF1FAM13ASORBS2KIF2ACENPKPRRC1AFF4MATR3ARHGAP26MAML1SMAP1CASP8AP2FOXO3SNX9AFDNTNRC18SEPTIN14CLIP2RUNDC3BFLNCAHCYL2GIMAP8CLTAMLLT3DAB2IPRABGAP1FNBP1LAMC3NEBLMLLT10ABI1TET1NUTM2ANRIP3BTBD18PRPF19ARHGEF17C2CD3PICALMMAML2CBLUSP2ARHGEF12DCPSITPR2SARNPMON2GPHNCEP170BKNL1ZFYVE19USP8TCF12AKAP13CREBBPMYH11EDC4USP10GAS7TOP3AACACAMLLT6LASP1CLTCSEPTIN9ME2SH3GL1RANBP3MLLT1ACER1VAV1MYO1FELLACTN4MAPRE1STK4BCAS4PFDN4ITSN1SEPTIN5MRTFAEP300SEPTIN3TFE3FOXO4BTKSEPTIN6CT45S2FLNATPG/ rec.TPGSACM1L/SACM1LEEFSEC/?NUP153/RIPQR2MGMT/RRM2BDAPK1/KMT2AAP2A2/AP2A2NOX4/?BUD13/delLOC100131626/TCF12CEP164/delDDX6/delBCL9L/delARHGAP32/delOPCML/delRANBP3-DT/PPM1GMIDN/del1p13.1/1p13.14q31.3/4q31.36q27/?7q22.3/7q22.39p13.3/FAM219A10p11.1/DLG211q23.3/del11q23.3/?11q24.3/11q24.311p12/11p1220p13/RORA21q22/21q22rec. TPGMPZL3IFT46ALL, AML, MPAL
Genes (89): RABGAP1, BCAS4, RANBP3, DCP1A, AP2A2, FLNA, NUP153, KNL1, SEPTIN5, CLTC, RUNDC3B, MLLT3, AKAP13, LAMC3, ARHGEF17, NOX4, CASP8AP2, C2CD3, CIP2A, CEP170B, AFDN, LASP1, SEPTIN11, PDS5A, ELL, MLLT1, FAM13A, PRPF19, AFF4, MLLT11, CREBBP, TOP3A, CEP164, BUD13, MAML2, KIF2A, NEBL, TET1, STK4, VAV1, SNX9, TCF12, ITSN1, MLLT6, PICALM, ARHGAP26, PFDN4, ME2, SEPTIN2, SEPTIN3, AFF3, TNRC18, USP8, FOXO3, ARHGEF12, ARHGAP32, GIGYF2, ACTN4, SEPTIN9, ACACA, BTBD18, MGMT, NRIP3, SMAP1, OPCML, DCPS, EPS15, BCL9L, USP2, CLTA, MIDN, ABI1, MYH11, EEFSEC, SEPTIN6, ABI2, MRTFA, CLIP2, AFF1, PRRC1, MLLT10, GAS7, DDX6, MYO1F, MATR3, FNBP1, DAPK1, GMPS, CBL

Column: 41375_2023_Article_1877.nxml--TPG
Genes (108): FOXO4, SEPTIN9, SEPTIN3, NRIP3, AFF3, FAM13A, FLNA, NEBL, CENPK, ME2, SEPTIN14, SEPTIN11, ARHGAP26, FLNC, PICALM, SMAP1, ENAH, USO1, ACER1, ITPR2, TCF12, EDC4, MAML1, PRPF19, SARNP, MLLT1, PDS5A, ITSN1, SEPTIN5, CASP8AP2, NUTM2A, ABI1, IFT46, PFDN4, GMPS, BTBD18, ARHGEF17, RABGAP1, ACTN4, TOP3A, MAML2, LPP, ABI2, MON2, TFE3, BCAS4, ASXL2, FRYL, SEPTIN2, CIP2A, ACACA, ZFYVE19, KIF2A, MATR3, MLLT10, SH3GL1, MRTFA, AFF1, RUNDC3B, GIGYF2, ELL, CBL, DCPS, AFF4, RANBP3, FOXO3, BTK, ARHGEF12, MLLT3, PRRC1, USP8, MYO1F, CEP170B, ACTN2, DAB2IP, USP2, C2CD3, MAPRE1, KNL1, DCP1A, SEPTIN6, SNX9, LASP1, MPZL3, GAS7, SORBS2, LAMC3, EPS15, MLLT11, AKAP13, TNRC18, VAV1, CLTA, FNBP1, CLTC, GPHN, AFDN, USP10, TET1, STK4, MLLT6, MYH11, CREBBP, NCKIPSD, AHCYL2, EP300, GIMAP8, CLIP2
